Gene lists read by software from the paper's tables and supplementary files (Rummagene). Names were converted to human gene symbols, whatever the organism studied; row order is not kept.

Genes (14): ST7 CDK2AP1 CADM1 CRYBG1 ST13 KLF6 ST14 ST18 CD82 MMP11 DENND2B IL24 RECK SDCBP
Column: NIHMS1792335-supplement-Supplementary_Tables.xlsx-Contents-Tab
Caption: 180,834 T2D cases and 1,159,055 controls (effective sample size 492,191) across five ancestry groups (**Supplementary Tables 1**)

Genes (76): ARAP1 HAUS6 ARHGAP19 SIX3 STARD10 KLF14 TOM1L2 SYCE2 DEUP1 TH KMT5A ZBTB20 SMCO4 UBE2Z MED23 FAM234A ANK1 DCAF16 AP3S2 CDK8 ADCY5 IRS1 CPLX1 ITGB6 FBXL22 NOTCH2 PLEKHA1 IFT38 WFS1 SLC22A3 TUBG2 SKOR1 DNLZ ST6GAL1 DGKB RNF6 UBE2E2 RCCD1 IGF2BP2 MAN2C1 SIX2 CEP68 MTRFR CARD9 NKX6-3 RBM6 ABO CRHR2 PTGFRN RPL39L PLA2G4B SLC12A8 MTNR1B PXK HSD17B12 TSPAN8 KLHL42 HERC1 INHBB JAZF1 HMG20A ZNF236 DLK1 GPSM1 CAMK1D NUS1 ATP5MC1 RETREG3 NDUFAF6 STEAP2 CD101 TCF7L2 PCGF3 ZNF703 CALR CCNE2
Column: NIHMS1792335-supplement-Supplementary_Tables.xlsx-ST16-Unnamed_6
Caption: 180,834 T2D cases and 1,159,055 controls (effective sample size 492,191) across five ancestry groups (**Supplementary Tables 1**)

Genes (6): APOE PGM1 ABO CTRB1 PAM DLK1
Column: NIHMS1792335-supplement-Supplementary_Tables.xlsx-ST17-Unnamed_6
Caption: 180,834 T2D cases and 1,159,055 controls (effective sample size 492,191) across five ancestry groups (**Supplementary Tables 1**)

Genes (151): CALR KL TCF4 CLEC14A CDC123 EMSY NSD1 CEBPB TLE1 BCL2 JAZF1 HMGA1 HSD17B12 PLEKHA1 MAST2 UBE3C PIK3R1 HAUS6 KRTAP5-6 WDR11 ZNF169 WFS1 TET2 MAU2 PGM1 HNF4A ETS1 GLI2 VEGFA PELO SLC12A8 RGS17 RAI1 ZNF236 HABP2 ADAM30 GLIS3 SCD5 PTCH1 PROX1 BEND3 MOB1B PEPD CCND1 HIVEP2 IGF2BP2 DGKB FAIM2 JMY P2RY1 MYO3A ACVR1C CDKN2C DEUP1 TLCD3B SLC30A8 SIX3 SLC2A2 DSTYK RREB1 TRIM66 PIK3C2B INAFM2 MBNL1 ZNF251 C2CD4A ZC3H4 ZBTB20 ABO CTBP1 RALY JADE2 HMGA2 ABCB10 SLC22A3 RCCD1 CAMK2B BRAF AUTS2 MAPKBP1 PRR14L SPRED2 MRPS30 PCGF3 NF1 PPARG KCNQ1 ACSL1 GIPR ATP2A3 MC4R RETREG3 THADA DMRTA1 GRB10 MPHOSPH9 BMF ZNF664-RFLNA NUS1 GPSM1 HMG20A CTRB2 LCORL ATG16L1 KCNJ11 DCAF12 ERN1 APOE TRAF3 CMIP MAP2K5 CDKN1B ANKH KLF14 CRY2 CCND2 BRAP CRHR2 XKR6 ZNF281 CEP120 FTO NFAT5 PITPNC1 ARAP1 RBMS1 TFRC MYL7 CYTH1 SLC16A11 SIN3A MAP2K7 FGF6 ST6GAL1 MACF1 TMEM154 ZMIZ1 MNX1 KCNU1 ARL15 NKX6-1 JMJD1C FAM234A TCF7L2 HLA-DRA EYA2 DGAT1 NEUROG3 FBRSL1 PTEN CEP68
Column: NIHMS1792335-supplement-Supplementary_Tables.xlsx-ST18-Unnamed_7
Caption: 180,834 T2D cases and 1,159,055 controls (effective sample size 492,191) across five ancestry groups (**Supplementary Tables 1**)

Paper: PMC9179018
